Source: Rummagene, which extracts columns of genes from supplementary tables. Genes are given as human symbols even where the study used another organism, and not in the table's order.

Genes (5): ACVR1, BMP4, BMPR1B, GDF3, GDF6
Column: v1.xml-Table_1-Gene

Paper: PMC3551451
